Paper: PMC7751872
Source: Rummagene, which extracts columns of genes from supplementary tables. Genes are given as human symbols even where the study used another organism, and not in the table's order.

Column: pone.0243178.s001.docx-3-Gene_name
Caption: Specifications of the AUMC and TCGA dataset are described in the S1 Appendix in **S1 File**  (DOCX)  Click here for additional data file
Genes (7): ATF3, BATF3, CEBPB, IRF3, NFIL3, NFKB2, RELB

Column: pone.0243178.s002.txt--Probe_Name
Caption: NanoString counts exported from nSolver.(TXT)  Click here for additional data file
Genes (760): A2M, ABCF1, ACVR1C, ADAM12, ADGRE1, ADM, ADORA2A, AKT1, ALDOA, ALDOC, ANGPT1, ANGPT2, ANGPTL4, ANLN, APC, APH1B, API5, APLNR, APOE, APOL6, AQP9, AREG, ARG1, ARG2, ARID1A, ARNT2, ATF3, ATM, AXIN1, AXL, B2M, BAD, BAMBI, BATF3, BAX, BBC3, BBS1, BCAT1, BCL2, BCL2L1, BCL6B, BID, BIRC3, BIRC5, BLK, BLM, BMP2, BNIP3, BNIP3L, BRCA1, BRCA2, BRD3, BRD4, BRIP1, BTLA, C1QA, C1QB, C2, C5, C5AR1, C7, CASP1, CASP3, CASP8, CASP9, CBLC, CCL13, CCL14, CCL18, CCL19, CCL2, CCL20, CCL21, CCL22, CCL4, CCL5, CCL7, CCL8, CCNA1, CCNB1, CCND1, CCND2, CCND3, CCNE1, CCNO, CCR2, CCR4, CCR5, CD14, CD163, CD19, CD1C, CD2, CD209, CD244, CD247, CD27, CD274, CD276, CD28, CD300A, CD36, CD38, CD3D, CD3E, CD3G, CD4, CD40, CD40LG, CD44, CD47, CD48, CD5, CD58, CD6, CD68, CD69, CD7, CD70, CD74, CD79A, CD79B, CD80, CD84, CD86, CD8A, CD8B, CD96, CDC20, CDC25C, CDH1, CDH11, CDH2, CDH5, CDK2, CDK6, CDKN1A, CDKN1C, CDKN2A, CDKN2B, CEACAM3, CEBPB, CENPF, CEP55, CES3, CGAS, CHUK, CLEC14A, CLEC4E, CLEC5A, CLEC7A, CMKLR1, CNTFR, COL11A1, COL11A2, COL17A1, COL4A5, COL5A1, COL6A3, COMP, COXFA4L2, CPA3, CRABP2, CSF1, CSF1R, CSF2, CSF2RB, CSF3, CSF3R, CST2, CTAG1B, CTLA4, CTNNB1, CTSS, CTSW, CX3CL1, CX3CR1, CXCL1, CXCL10, CXCL11, CXCL12, CXCL13, CXCL14, CXCL16, CXCL2, CXCL3, CXCL5, CXCL6, CXCL8, CXCL9, CXCR2, CXCR3, CXCR4, CXCR6, CYBB, DAB2, DDB2, DEFB134, DEPTOR, DIPK2B, DKK1, DLL1, DLL4, DNAJC14, DNMT1, DPP4, DTX3L, DTX4, DUSP1, DUSP2, DUSP5, E2F3, EDN1, EGF, EGFR, EGR1, EIF2AK2, EIF2B4, EIF4EBP1, EIF5AL1, ELOB, ENO1, ENTPD1, EOMES, EPCAM, EPM2AIP1, ERBB2, ERCC3, ERO1A, ESR1, EXO1, EZH2, F2RL1, FADD, FAM124B, FANCA, FAP, FAS, FASLG, FBP1, FCAR, FCGR1A, FCGR2A, FCGR2B, FCGRT, FCN1, FCRL2, FGF13, FGF18, FGF9, FGFR1, FLNB, FLT1, FOSL1, FOXP3, FPR1, FPR3, FSTL3, FUT4, FYN, FZD8, FZD9, G6PD, GAS1, GBP1, GBP2, GBP4, GHR, GIMAP4, GIMAP6, GLI1, GLS, GLUD1, GLUL, GMIP, GNG4, GNLY, GOT1, GOT2, GPC4, GPR160, GPSM3, GUSB, GZMA, GZMB, GZMH, GZMK, GZMM, H2AX, HAVCR2, HCK, HDAC11, HDAC3, HDAC4, HDAC5, HDC, HELLS, HERC6, HES1, HEY1, HIF1A, HK1, HK2, HLA-A, HLA-B, HLA-C, HLA-DMA, HLA-DMB, HLA-DOA, HLA-DOB, HLA-DPA1, HLA-DPB1, HLA-DQA1, HLA-DQA2, HLA-DQB1, HLA-DRA, HLA-DRB1, HLA-DRB5, HLA-E, HLA-F, HMGA1, HMGB1, HNF1A, HRAS, HSD11B1, ICAM1, ICAM2, ICAM3, ICAM5, ICOS, ICOSLG, ID4, IDO1, IER3, IFI16, IFI27, IFI35, IFI6, IFIH1, IFIT1, IFIT2, IFIT3, IFITM1, IFITM2, IFNA1, IFNAR1, IFNG, IFNGR1, IFNGR2, IFT70A, IGF2R, IHH, IKBKB, IKBKG, IL10, IL10RA, IL11, IL11RA, IL12RB2, IL15, IL16, IL17A, IL18, IL18R1, IL1A, IL1B, IL1R2, IL1RN, IL2, IL21R, IL22RA1, IL24, IL2RA, IL2RB, IL2RG, IL32, IL33, IL34, IL4, IL6, IL6R, IL7R, INHBA, IRF1, IRF2, IRF3, IRF4, IRF5, IRF7, IRF8, IRF9, ISG15, ITGA1, ITGA2, ITGA4, ITGA6, ITGAE, ITGAL, ITGAM, ITGAV, ITGAX, ITGB2, ITGB3, ITGB8, ITPK1, JAG1, JAG2, JAK1, JAK2, JAK3, KAT2B, KDR, KIF2C, KIR2DL3, KIR3DL1, KIR3DL2, KIT, KLRB1, KLRD1, KLRK1, KRAS, LAG3, LAIR1, LAMA1, LAMB3, LAMC2, LCK, LDHA, LDHB, LGALS9, LIF, LILRA1, LILRA3, LILRA5, LILRB2, LILRB4, LOXL2, LRRC32, LTB, LTBP1, LY9, LY96, LYZ, MAGEA1, MAGEA12, MAGEA4, MAGEB2, MAGEC1, MAGEC2, MAML2, MAP3K12, MAP3K5, MAP3K7, MAP3K8, MAPK10, MARCO, MELK, MET, MFGE8, MFNG, MGMT, MICA, MICB, MKI67, MLANA, MLH1, MMP1, MMP7, MMP9, MMRN2, MRC1, MRE11, MRPL19, MS4A1, MS4A2, MS4A4A, MS4A6A, MSH2, MSH6, MTOR, MX1, MXI1, MYC, MYCT1, MYD88, NBN, NCAM1, NCR1, NECTIN1, NECTIN2, NEIL1, NF1, NFAM1, NFATC2, NFIL3, NFKB1, NFKB2, NFKBIA, NFKBIE, NGFR, NID2, NKG7, NLRC5, NLRP3, NOD2, NOS2, NOTCH1, NOTCH2, NRAS, NRDE2, NT5E, OAS1, OAS2, OAS3, OASL, OAZ1, OLFML2B, OLR1, OTOA, P2RY13, P4HA1, P4HA2, PALMD, PARP12, PARP4, PARP9, PC, PCK2, PDCD1, PDCD1LG2, PDGFA, PDGFB, PDGFRB, PDK1, PDZK1IP1, PECAM1, PF4, PFKFB3, PFKM, PGPEP1, PIAS4, PIK3CA, PIK3CD, PIK3CG, PIK3R1, PIK3R2, PIK3R5, PKM, PLA1A, PLA2G2A, PLOD2, PMS2, PNOC, POLD1, POLR2A, PPARG, PPARGC1B, PRF1, PRKAA2, PRKACB, PRKCA, PRKX, PRLR, PROM1, PRR5, PSMB10, PSMB5, PSMB8, PSMB9, PSMC4, PTCD2, PTEN, PTGER4, PTGS2, PTPN11, PTPRC, PUM1, PVR, PVRIG, RAD50, RAD51, RAD51C, RASAL1, RASGRF1, RB1, RBL2, RELA, RELB, RELN, REN, RICTOR, RIPK1, RIPK2, RIPK3, RNLS, ROBO4, ROCK1, ROR2, RORC, RPL23, RPL7A, RPS6KB1, RPTOR, RRM2, RSAD2, RUNX3, S100A12, S100A8, S100A9, SAMD9, SAMSN1, SBNO2, SDHA, SELE, SELL, SELP, SERPINA1, SERPINB5, SERPINH1, SF3A1, SFRP1, SFRP4, SFXN1, SGK1, SH2D1A, SHC2, SIGLEC1, SIGLEC5, SIGLEC8, SIRPA, SIRPB2, SLAMF7, SLC11A1, SLC16A1, SLC1A5, SLC2A1, SLC7A5, SMAD5, SMAP1, SNAI1, SNCA, SOCS1, SOX10, SOX11, SOX2, SPIB, SPP1, SPRY4, SREBF1, SRP54, STAT1, STAT2, STAT3, STAT4, STC1, STING1, STK11IP, SYK, TAF3, TAP1, TAP2, TAPBP, TAPBPL, TBC1D10B, TBP, TBX21, TBXAS1, TCF3, TCL1A, TDO2, TFRC, TGFB1, TGFB2, TGFB3, TGFBR1, TGFBR2, THBD, THBS1, THY1, TICAM1, TIE1, TIGIT, TLK2, TLR1, TLR2, TLR3, TLR4, TLR5, TLR7, TLR8, TLR9, TMEM140, TMUB2, TNF, TNFAIP3, TNFAIP6, TNFRSF10B, TNFRSF10C, TNFRSF10D, TNFRSF11A, TNFRSF11B, TNFRSF14, TNFRSF17, TNFRSF18, TNFRSF1A, TNFRSF1B, TNFRSF25, TNFRSF4, TNFRSF8, TNFRSF9, TNFSF10, TNFSF12, TNFSF13, TNFSF13B, TNFSF18, TNFSF4, TNFSF8, TNFSF9, TNKS, TP53, TPI1, TPM1, TRAF1, TRAT1, TREM1, TREM2, TRIM21, TSLP, TWF1, TWIST1, TWIST2, TYMP, TYMS, UBA7, UBB, UBE2C, UBE2T, ULBP2, VCAM1, VCAN, VEGFA, VEGFB, VEGFC, VHL, VSIR, VTCN1, WDR76, WNT10A, WNT11, WNT2, WNT2B, WNT3A, WNT4, WNT5A, WNT5B, WNT7B, ZAP70, ZC3H12A, ZEB1, ZEB2
